Gene lists read by software from the paper's tables and supplementary files (Rummagene). Names were converted to human gene symbols, whatever the organism studied; row order is not kept.

Genes (10): MT-CO2, MT-ND3, MT-ND4L, MT-CO1, MT-ND1, MT-CO3, MT-ND2, MT-ATP8, MT-ATP6, MT-ND5
Column: v1.xml-Table_2-Map_Locus

Paper: PMC3753106
